Paper: PMC10184337
Source: Rummagene, which extracts columns of genes from supplementary tables. Genes are given as human symbols even where the study used another organism, and not in the table's order.

Column: 13059_2023_2953_MOESM2_ESM.xlsx-s1-Unnamed_5
Caption: 0.05 threshold: P ≤ 4.33 × 10−5. At the replication stage (Nsample = 4445), 85.**2**  Additional file 2: Table S1. Discovery and replication results by MOA and CpG outcome models for the 115 associations identified in discovery dataset. Table S2. Discovery and replication results by MOA models for the 92 high-confidence associations between POE-CpGs and phenotypes. Table S3. Conditional analyses results for POE-CpGs’ association with parental smoking exposure. Table S4. Enrichment test results for POE-CpGs associated with specific phenotype in functional regions. Table S5. Per phenotype resultsfor comparisons between methylation association signals from POE regions versus non-POE regions. Table S6. Comparisons between results from sensitivity models using SIMD as covariates and results from the raw models. Table S7. Information for matched modules between discovery and replication datasets. Table S8. Information of constituting CpGs of POE co-methylation modules. Table S9. Significant and replicated associations between POE co-methylation module PCs and phenotypes. Table S10. Comparisons of the distribution of module connectivityof atypical POE module 3 across different age groups by Wilcox test. Table S11. Comparisons of variation of module connectivityof atypical POE module 3 across different age groups by Levene test. Table S12. The degree and closeness centrality of constituting GpGs of atypical POE module 3 in sharp increasing cluster. Table S13. Comparisons of connectivity radiated from each constituting CpG in aypical POE module 3 in the sharply increasing cluster between youngestand oldestgroups. Table S14. Annotations for the five hub CpGs of the atypical POE module 3. Table S15. The loading of each constituting POE-CpG in the first PC of atypical POE module 3. Table S16. Significant associations between POE-CpGs and chronological age. Table S17. Comparisons of Shannon entropy in CpGs belonging to different groups. Table S18. The correlations between methylation Shannon entropy and age. Table S19. Phenotypic information. Table S20. Number of samplesin each age group
Genes (23): ADGRL4, AHRR, DGLUCY, DNTT, DTNBP1, FRMD4A, H3C1, INPP5F, LETM1, MEIS1, MYO1G, PCSK9, PIP5K1B, PPP2R5C, PRMT2, PRSS23, PRSS36, PTK2, SEPTIN9, SORBS3, TMEM232, TNFAIP8, TTLL4

Column: 13059_2023_2953_MOESM2_ESM.xlsx-s2-Unnamed_5; 13059_2023_2953_MOESM2_ESM.xlsx-s6-Unnamed_7
Genes (15): ADGRL4, AHRR, DNTT, DTNBP1, FRMD4A, INPP5F, LETM1, MYO1G, PIP5K1B, PPP2R5C, PRMT2, PRSS23, PTK2, SORBS3, TNFAIP8

Column: 13059_2023_2953_MOESM2_ESM.xlsx-s8-Unnamed_7
Genes (107): ACSF2, ADGRF5, ADGRL4, AHNAK, ANO2, ARHGAP23, ARMH4, ATG7, ATL1, ATP13A2, ATP5MC2, BLCAP, C2orf81, CACNB4, CALD1, CATSPERT, CDH22, CDKL1, CHD6, CHMP4C, CLDN6, CLEC3B, CSGALNACT1, CTRB2, CYP27C1, CYP2C18, CYP2E1, DCHS2, DGKZ, DLGAP2, DLK1, DPM2, DRC8, DSCAML1, EGFR, EXOC3L4, FAM131C, FOXI1, GAL3ST1, GDF7, GNAS, GNG7, GPHA2, GRB10, GRIK4, GRM2, HERC3, ICAM3, INPP5F, KCNJ5, LAMC2, LRRC43, LRRC8E, LTBP1, M1AP, MATCAP2, MEST, MGAT4D, MIPOL1, MRC2, MTCL3, MYO1G, MYO7A, NFIC, NFRKB, NNAT, OTOP2, PARD3B, PARP10, PAX5, PDE10A, PFN3, PHAF1, PLAGL1, PLEKHB1, PLXDC2, PRICKLE2, PRSS23, PRSS36, RAB42, RB1, RORA, SCUBE3, SEPTIN9, SGPP2, SLC12A5, SLC43A1, SMIM32, SMIM35, SNX8, SORBS3, SRD5A2, STUM, SYBU, SYTL1, TMEM200C, TNR, TOR4A, TRARG1, TRIM45, TTC1, TTLL4, USP2, VIL1, VWC2, ZFAND4, ZNF316
